Paper: PMC7686733
Source: Rummagene, which extracts columns of genes from supplementary tables. Genes are given as human symbols even where the study used another organism, and not in the table's order.

Column: 12885_2020_Article_7598.nxml--mRNA; 12885_2020_7598_MOESM3_ESM.xlsx-Sheet1-Supplementary_Table_3_The_specifc_PCR_primers_of_six_mRNAs
Caption: PFKM, IER3 and PFKFB4, whose HR > 1 was related to poor prognosis (Table **2**)  Information on six prognostic mRNAs significantly related to overall survival in patients with CCHSPA5ANGPTL4PFKMGOT1IER3PFKFB4
Genes (6): HSPA5, PFKM, GOT1, ANGPTL4, PFKFB4, IER3
